Paper: PMC7308473
Gene lists read by software from the paper's tables and supplementary files (Rummagene). Names were converted to human gene symbols, whatever the organism studied; row order is not kept.

Column: fcell-08-00438.nxml--TSPANs
Caption: VSMCs indicate that they may play critical roles in vascular biology, such as migration (**Table 2**)  The effects of TSPANs in vascular cells migrationTSPAN2TSPAN27TSPAN8TSPAN12TSPAN24TSPAN28/30TSPAN29TSPAN3/4/5/6/7/9/13/14/18/25/31TSPAN11/15/23TSPAN17TSPAN1/10/20/21/22/26/32/33TSPAN19
Genes (8): CD151, CD82, CD9, TSPAN12, TSPAN17, TSPAN19, TSPAN2, TSPAN8
